Paper: PMC4325966
Source: Rummagene, which extracts columns of genes from supplementary tables. Genes are given as human symbols even where the study used another organism, and not in the table's order.

Column: 12943_2014_1466_MOESM2_ESM.xls-Sheet1-Unnamed_1
Caption: cDNA was diluted five times and quantitative real-time PCR (RT-qPCR) was performed on LightCycler **2**  Additional file 2: Table S2: Primers used for quantitative real-time PCR. (XLS 30 KB)
Genes (11): ACTB, COX7C, CXCL1, CXCL8, FGF2, GAPDH, HPRT1, RPS9, TBP, VEGFA, VIM

Column: 12943_2014_1466_MOESM7_ESM.xls-Sheet1-Unnamed_1
Caption: keratinocyte axis cannot be excluded. The differentially regulated factors are listed in Additional file **7**  Additional file 7: Table S3: Deregulated genes related to extracellular factors. The genes with statistically significant (q < 0.05) and strong (log2FC > 1) up-regulation in both BLM and NCSC are highlighted in green. The genes selected for downstream analyses (IL-8, CXCL-1, FGF-2, and VEGFA) are highlighted in yellow. These genes were selected according to a careful literature search and our previous studies. (XLS 47 KB)
Genes (63): ACAN, ARTN, BDNF, BMP2, BMP6, CCN2, CSF1R, CXCL1, CXCL12, CXCL5, CXCL8, EGFLAM, EGFR, FGF2, FGF5, FGFR3, FGFRL1, GRB10, HBEGF, HDGF, IGF2BP2, IGF2BP3, IGFBP2, IGFBP3, IGFBP4, IGFBP6, IL12A, IL13RA2, IL15, IL1A, IL1B, IL1R1, IL20RB, IL32, IL6, IL7R, KAZALD1, KCTD12, KCTD14, KCTD5, KITLG, LEPR, LTBP1, MDK, NGF, OGFRL1, P3H1, P3H2, P3H3, P3H4, PDGFA, PDGFC, PDGFRA, PDGFRB, PGF, TGFB3, TGFBI, TGFBR2, TGFBR3, VEGFA, VEGFC, ZFP36, ZFP64
